Paper: PMC9772293
Gene lists read by software from the paper's tables and supplementary files (Rummagene). Names were converted to human gene symbols, whatever the organism studied; row order is not kept.

Column: v1.xml-Table_1-target_gene
Genes (9): CCNA2, CCND1, CCNE1, CDC6, CDK4, CDK6, GAPDH, PCNA, PLK1
